Paper: PMC8883700
Gene lists read by software from the paper's tables and supplementary files (Rummagene). Names were converted to human gene symbols, whatever the organism studied; row order is not kept.

Column: 12957_2022_Article_2509.nxml--Unnamed_0
Caption: We screened 872 m6A-related genes (**3**)  Prognostic m6A-related genes for LUSC in TCGA and GSE43131HR (95%CI)CNTNAP2EREGFAM71F1GRM4HTR3EMT1EMYEOVPOU3F2
Genes (16): YTHDC2, RBM15, IGF2BP2, YTHDF3, ALKBH5, IGF2BP1, CBLL1, ZC3H13, METTL14, IGF2BP3, WTAP, RBM15B, VIRMA, YTHDF2, METTL16, YTHDF1

Column: 12957_2022_Article_2509.nxml--Gene_symbol; 12957_2022_2509_MOESM2_ESM.docx-1-Supplement_table_2_Results_of_univariate_Cox_analysis_in_GEO_LUSC
Caption: We screened 872 m6A-related genes (**3**)  Prognostic m6A-related genes for LUSC in TCGA and GSE43131HR (95%CI)CNTNAP2EREGFAM71F1GRM4HTR3EMT1EMYEOVPOU3F2
Genes (8): MT1E, HTR3E, GARIN1B, MYEOV, POU3F2, GRM4, CNTNAP2, EREG
